Paper: PMC7940483
Gene lists read by software from the paper's tables and supplementary files (Rummagene). Names were converted to human gene symbols, whatever the organism studied; row order is not kept.

Column: 41598_2021_84774_MOESM1_ESM.doc-1-Gene_name
Caption: intestinal tissues, including enterocytes, goblet cells, enteroendocrine cells (EECs) and Paneth cells (Supplementary Fig. **S1**)  Supplementary Information 1
Genes (6): AXIN2, CHGA, LGR5, LYZ, MKI67, SI
